Paper: PMC7998812
Gene lists read by software from the paper's tables and supplementary files (Rummagene). Names were converted to human gene symbols, whatever the organism studied; row order is not kept.

Column: pathogens-10-00291.nxml--Observation_Period_Days; pathogens-10-00291.nxml--Day_of_Study
Caption: observed in the culture assay at D1, corresponding to 103 LH/mL (Table 1 and **Table 3**)  Limit of detection (LoD) of real-time PCR (rPCR) per time point: ranges of values, Ct media, and LH concentration, respectivelyD1D2D3D6D7D8D9D10
Genes (5): ACKR2, CENPX, DIO2, DIO3, UBA7
